Gene lists read by software from the paper's tables and supplementary files (Rummagene). Names were converted to human gene symbols, whatever the organism studied; row order is not kept.

Genes (985): DHX15 MYO10 EEF1D POLR1G CASP1 C1QBP UTP20 STOX1 DKC1 RBMY1J SRPK2 NOP16 SMAD7 RGS22 SPIN1 DCAF17 SETX MIDN NRXN1 SLX9 DUSP11 ABL1 TTF1 POLR1H DDX18 SIX1 TRIM27 MBD6 TULP3 TMEM179B RPS9 DROSHA GLI2 UBE2T MRPS27 AGPS NOL7 DIAPH2 RRP1 VCX3B DUX4 TOE1 RPS10 HLTF KDM2B EIF3L MRO YPEL4 ZCCHC4 NEK11 EXOSC1 MEAF6 SYNE1 VMP1 ATF3 FGF1 AIRIM ACACA MTDH RPL18 PML STAU2 NSUN5 AGPAT5 CD1E DDRGK1 HSD3B1 TSEN54 CHTOP NUSAP1 ARL2 KIF2A ENC1 MPHOSPH8 AATF KIAA0319L TOP2B EIF3A MYBBP1A SENP5 CCDC137 CHD3 ALKBH2 HOMEZ NMD3 AOPEP BOP1 ZNF174 FOXL2NB CDC14A PNKP PWP2 UCHL5 ADARB2 ZCCHC9 NKRF NFX1 RPS6KA3 NOL12 REV3L POLR1D EN2 E2F5 HERC4 OARD1 TOP2A CC2D1A REXO2 PPAN SIRT2 TRA2A FANCD2 MAGI1 GNL3L MRPL40 TAF4B BNIP2 PRKDC PANK1 NOVA1 GTF3C3 STAT1 HTD2 LOC102724159 ISG20L2 RPAP2 RDM1 PIK3CB UTP25 RPL19 RAN OASL MEAK7 REXO4 RPS7 RPS6 PRUNE2 KIF20B ORC4 ZNF175 KRR1 PPP1R26 GPER1 SRP68 RIOX2 KLF6 ARL14EP TUT4 UBE2N AKNA KLLN RBM34 CDC14B NEDD1 TSEN15 OXR1 CAMK4 POLR2H COG7 RTF1 FCF1 RASL10A TMA16 RUNX3 URB2 STK24 KDM5A UBXN8 NVL KIT SPATA2 PANO1 THAP2 THUMPD3 LAS1L DCTN3 FBL COIL MACROD2 RPP38 GTPBP10 PCDH1 RRP7A IMP3 HABP4 XRN2 FILIP1 RETREG1 UTP15 UTP23 PELP1 NAT10 BAZ1B EEF1A1 PIN4 USO1 PAK6 SPATA24 ZNF655 SDHA SNRPB2 ZZZ3 RPL36 TSPYL2 COX10 MAD2L2 ZNF106 DDX24 VRK3 ITPR3 STAG3 ETV6 ACTR6 TEX10 RPL23A RPL35 ELL3 CEMIP2 TSEN34 TOP1 CLEC3B NOL3 PSPC1 ARFGEF1 ZBTB11 CASP2 SIRT1 TMUB1 TXNRD1 SNAPC3 SPATS2L PLK3 SRP19 MLLT1 RPP25 EXOSC7 DEDD PTPN13 GJB4 MRM2 MTREX RRN3 ARL6IP4 CETN3 PPP1CC ZNF771 LRRC34 NPM1 CCNO RBM28 MNX1 RPL12 TBP RPL7 ZFY GEMIN4 NUP153 CDK8 SF3B3 PNMA3 PLK4 RPS3A WDR46 PPP1R12A OSBP TAF1 LETMD1 POLR2I BCL6 SMG6 CASP6 DEDD2 PYM1 CERKL HJURP DOC2A ABT1 MDFIC PLK5 YY1AP1 ILF2 YPEL2 MPHOSPH10 PRMT2 UPF3B PRMT6 NONO LYAR ZPR1 RPL7A GTF2H5 TSG101 FLNA UTP6 WDFY3 NWD1 CDKN2AIP FMR1 DSN1 GORAB CMPK1 POMT2 SMUG1 HAUS7 RPP21 RPL26 WDR43 PARP2 IDH3G SAP30L TWIST2 IER5 PPID EXOSC4 EMG1 DDX47 RFC1 TAF1B WDR75 ESF1 RBM14 HSPB6 FAM193B SCAF11 MUS81 CDKN2A ZBTB14 NPM2 WDR12 PHF2 APEX1 NHEJ1 MRPS31 APTX NF2 WDFY1 ZNF554 MTX2 ENDOV NOC3L DAB2 RABGEF1 KRI1 PPP1CB MYC SBDS DDX50 MCM10 ZNF202 ZNF385A DTL NOX4 RAB34 BEND3 PEX14 TBCA KIF2B NLRP5 CAMTA1 CENPH MED1 CKAP5 SPTBN1 LRWD1 RCL1 CD2AP PPP1CA RBL2 E2F8 LEO1 CCDC86 CDC14C UTP18 ZNF397 S100A13 ZBED6 RPL7L1 POLR1A PDK3 TENT4B TIMM13 GEMIN2 SURF2 RIOX1 PUM3 TDP2 CDKN1A FMN2 TSPYL1 H1-5 SMC2 TYMS FOXA1 HNRNPM ATP8B2 FHIT SELENBP1 KDM5D TRERF1 ZNF300 CDCA8 MIF4GD ZNF415 KDM4A LSM6 ETV4 ARL4A FEN1 RPS13 NOL4 RBBP6 MDM2 RPS25 RMP64 ARID5A SP140 HOXB5 PTPN6 TP53TG5 RPS19 PARP10 JPT1 RPL13 RPF2 PES1 MOB2 UTP14C RBMY1B CUTC TCEA1 CEP85 RBIS RPAIN DNAJB1 WDR55 ZFP69B GPATCH4 ZNF346 MAP3K14 DNAJB9 TERF1 TGS1 MARS1 DYRK1B SCD RPL27 REXO5 FAM111A ANKRD1 SUV39H1 PAX9 PRKRIP1 ADARB1 NUDT16 SETD7 C2CD4A ZCCHC17 POP5 ADAD2 SNU13 PKMYT1 HMOX1 EWSR1 HSPA8 FAM32A TERT DDX55 SPECC1 POLR1E WDR18 ZNF501 PAX5 PTBP1 DDX53 MAK16 PLCZ1 MAD2L1BP CAPG ZMAT3 PINX1 CHD7 CD180 ACSL5 NFIB SURF6 RPS27A ZNF16 EXOSC2 AEN RORA VPS51 WEE1 EME1 BTBD10 MYCN POU2F3 PER2 POLR1C ANP32B NANOG SDCBP2 ATXN1L ARL4D BATF3 FRG1 MAPKBP1 PDHA2 RAD17 NF1 NOP56 AGTPBP1 GET4 ZNF207 DCLRE1A UTP4 EXOSC9 STON2 DEAF1 DEK PNMA2 NOP58 EBNA1BP2 CASK MALT1 ERGIC2 ZNF622 NOM1 CENPP DDX56 DDX54 ATXN7 DDX31 ILF3 INTS4 NOP14 NOL9 BRIX1 DDX17 PLRG1 MAF1 KLHL7 RPL23 IPPK FBLIM1 EMX1 RBM19 DNAJC2 JMJD6 RPL4 DCAF1 IP6K2 RPF1 WDR74 NOLC1 DIMT1 KCTD1 LLPH RCN2 CPT2 TIMM44 COX7A2L FXR1 ANG RNMT NEK2 NSUN2 DHX9 GPATCH2 MRPL23 MRTO4 ZNF274 RBM4B EXOSC6 DDX51 HEATR1 C1D KAT5 MACROH2A1 TRIM68 SAPCD2 YPEL3 XTBD1 TBL3 GZF1 NAA10 JAZF1 XPC CLN6 CBFA2T3 CPS1 RPP30 PYHIN1 WASHC2A DNAJC21 BAZ2A ZNF146 RRP36 PLSCR1 TTC3 NOC4L RREB1 CDK7 RASL11A EIF6 METTL22 NSA2 MRPS9 ZNF506 PDCD11 PAFAH1B2 RNF169 PIMREG STAG2 NARF SF3B1 NAA50 ORC6 DAXX GOLGA3 AFF4 RRP8 NACC2 CAPN3 MORF4L2 ANAPC11 HSD3B2 RAI14 VCX3A WRN METTL18 CCND2 HAP1 MXI1 TP53 DOCK4 RPS6KA6 IMP4 RPS11 ZFP91 ERCC6 NUB1 NIP7 AKAP11 URB1 WDR33 WDR82 DNTTIP2 BLM HELB NGDN POLR1B MPHOSPH6 CPNE3 WASHC2C FBLL1 GET3 DDX5 RBBP5 ADAR SENP3 DDX11 CYB561A3 POLR2K PPM1D SAMD4A GLE1 PHF8 CD2BP2 GAR1 NFKBIE MOB1B SNX15 KAT6A SRSF5 ITPR1 SMARCA5 CACNB4 POLR2F PARN SNAPC5 EID3 ESRRA SMARCB1 GPRC5A ERI1 RNF213 RPS19BP1 SNAPC1 CHCHD1 MYG1 NHP2 RNF20 NOL6 SIN3A C6orf89 TAF1C SLC29A2 PRMT7 DDX27 DCAF13 CARF MKI67 MTUS1 MAGED2 IPO5 RPL5 ARHGAP32 WDR3 TAX1BP3 NLRP1 RRS1 SLC30A5 P3H4 SMARCA4 LDOC1 CUL2 FTSJ3 UBTF CILK1 ZNF354A NOL8 HUS1 DDX21 PRDM5 TRAF4 SP100 AGER NRDE2 RBM4 MNDA SLBP DDX46 NOP10 CDK4 OLA1 THAP1 CDK5RAP3 XRCC1 GRWD1 NRIP1 ATM LARP4B ZC3H14 SETMAR RPP40 ZNF692 TENT4A SSRP1 DPH6 HIRIP3 UBD RPL13A RBMY1D LIN28A NOP2 EZR CBX5 EXOSC10 ABTB1 RGS2 HUS1B IQSEC1 DHX37 DDX23 FGF18 ATXN3 EXOSC3 CTCF VRK1 MYO1C POP7 NOP9 SPC24 RTL8A TRMT10A RERG TRAF7 UTP3 SKP2 RPS14 RPS3 HOXD9 NPM3 KDM7A IP6K1 CENPW PHLDA1 NUCLEOLIN SRSF9 ZFX FBXO11 CHP2 PNMA1 ZEB2 UTP11 ABCC4 RRP9 OTP EXOSC8 XPO6 RAE1 TAF1A STN1 S100A16 N4BP1 RPL11 BRWD1 INO80E RSL24D1 BNC1 ADAD1 CEBPA FOXI1 PIDD1 G2E3 PIM1 ZCCHC7 DHX33 JAK2 FBXW7 TRAIP NFIC MOB1A HSPA9 RGS6 APEX2 RCC2 MYSM1 ACADVL HMGB2 TCOF1 IFI16 EXOSC5 BCKDHB USP36 METTL1 H1-10 ZNRF2 SDHAF2 PARP3 GNL2 TSR1 RARA ABHD14B UBLCP1 FOXJ2 LDB2 PDHA1 MRPS15 ZNF593 PARP1 NOL11 GLI3 FANCG LIPA POLR1F MRI1 TAF1D NBN BUD23 GPRC5B USP17L30 ACIN1 GTPBP4 NLE1 RSPH4A VCX PNO1 RRP12 NSD2 KLK6 WDR36 NUCKS1 RTL8B PODXL L3MBTL3 RSAD2 GNL3 BCAS2 POLR2E NUFIP1 STK35 TUT1 CDCA7L TRIM41 WT1 ATXN1 RGCC SNRNP35 XRCC6 NOL10 EDF1 PPM1B POLA1 POLG RBPJ CRADD ITGB4 HAND1 TSEN2 BMAL2 INO80B SDAD1 SIRT7 KRT18 CIPC RBMY1E NOAZFP CIAPIN1 NUAK1 NOC2L SESN1 NOP53 GRB2 SUB1 UPF3A RPL3 ZBTB33 SPG11 DDX28 ALKBH4 RARS1 XRCC5 RRP1B MAP1S TAOK2 MCRS1 AKAP8 SUMO1 TAF13 SPTY2D1 PLEKHM1 GTF3C1 DGCR8 UTP14A POLR3K EEF1E1 PIH1D1 MBIP PA2G4 XPO1 EIF4A3 FBXL22 RPP14 DDX52 FAM9A ABCB8 LIN28B ISG20 PAK1IP1 TCIM CSTB RBMY1A1 KATNBL1 MED27 RSL1D1 NIFK RGS12 SNAI1 GCFC2 SUZ12 TFIP11 DFFB NIN PWP1 POP1 PYCARD DNTTIP1 BMS1 HDHD3 C19orf33 POP4 POLR2L TXN2 SCN5A PHF6 CCR2 PPM1E GON7 KNOP1 BYSL ELP3 CA9 MDN1 BCL9L
Column: elife-98152-supp9.xlsx-Summary-Unnamed_13; elife-98152-supp9.xlsx-MO_IDPs-Unnamed_18; elife-98152-supp9.xlsx-MO_G4_binders-Unnamed_17; elife-98152-supp9.xlsx-MO_PAR_PARy-Unnamed_18

Genes (97): APOBEC3C POLR2G GARRE1 TNRC6C CSDE1 UPF1 AGO2 LSM4 AGO3 YTHDF2 LIN28A APOBEC3A MEX3A EIF4ENIF1 DIS3L2 APOBEC3H CNOT1 DCP1B BTBD2 CPEB1 ZFP36 NANOS3 MEX3B ZC3H12D C9orf72 PATL2 XRN1 UBAP2 APOBEC3B MOV10 AJUBA APOBEC3F LSM2 ZFP36L1 DDX6 AGO1 APOBEC3G ZC3H12A CARHSP1 AGO4 PUM1 EIF4E DCPS RC3H1 TRIM21 DCP2 PAN3 RC3H2 CNOT8 TRIM71 CNOT3 IGF2BP3 SHFL LSM14A YTHDF1 RBPMS SAMD4A POLR2D ELAVL1 NBDY EDC4 CAPRIN1 CNOT2 LIMD1 CNOT9 YTHDF3 LSM3 LSM6 HAX1 SYNE1 NOCT CNOT7 WTIP PSMC2 SQSTM1 PNRC2 PAN2 NANOS2 TRIM5 PSMC3 AICDA IGF2BP2 IGF2BP1 PSMA4 EIF4E2 PATL1 APOBEC3D TOP1 DCP1A SAMD4B BTBD1 PSMA6 TNRC6A TNRC6B LSM1 PSMA2 EDC3
Column: elife-98152-supp9.xlsx-Summary-Unnamed_14; elife-98152-supp9.xlsx-MO_IDPs-Unnamed_19; elife-98152-supp9.xlsx-MO_G4_binders-Unnamed_18; elife-98152-supp9.xlsx-MO_PAR_PARy-Unnamed_19

Genes (245): GNL2 NUFIP2 CPNE3 SRSF6 MRPS9 PRPF19 DDX6 IGF2BP3 RPS7 RRS1 SMARCA5 RPL27 GTPBP4 CAPRIN1 TRA2A CTCF CDC5L EIF3B SRSF7 COPS4 RBM14 NUCLEOLIN VCP SRSF2 DDX50 IGF2BP1 RBM39 FBL RPS13 PWP1 PRPF31 SSRP1 THOC2 RRP1B SCAF11 PABPC1 BCAS2 RPL23A MACROH2A1 POLR1C EFTUD2 GNL3 XRCC6 PRPF6 H1-10 RPL18 ACIN1 PES1 DDX54 DEK DHX9 UPF1 RPS3 GTF3C1 PLRG1 ZC3H18 RPL35 RPL13A POP1 XRCC5 NOM1 DHX15 SRSF3 SNRNP70 DDX47 LYAR PRPF3 LUC7L3 RARS1 RAE1 YBX1 GTF3C3 RPS3A DKC1 BYSL SRSF9 MRPS31 MRPS27 PRPF4 RPS14 PHF6 ELAVL1 SART1 LARP4 KRR1 SRRM1 CDK4 MDN1 RCC2 DDX17 SAP18 DDX24 CKAP5 SF3B2 GRWD1 NOP2 HP1BP3 RBM4 RPL19 MTREX RPS10 SMC2 EXOSC1 FLNA HSPA1A RPS19 ILF3 SF3A3 WDR36 ASCC3 PRKDC PRPF8 RPL3 FMR1 POLR2E EIF3A SRRM2 LOC102724594 SMC4 DHX37 RPS6 RPS11 NOC2L LARP1 MYBBP1A RPL7 SNRPA1 PELP1 GIGYF2 EIF2S1 RPL13 C1QBP PNN SFPQ HNRNPU DDX3X RAN NOP56 NOLC1 NOP58 PNO1 MTDH G3BP1 HNRNPA2B1 RPL36 ZNF207 PRRC2C RPL26 DDX23 EIF3L WDR18 YTHDF3 SRSF4 POLR1A RPS27A CSDE1 UPF3B SF3B1 DDX21 SDHA RBM28 RPL12 SF3A1 EIF4A3 RPL23 LUC7L2 MRTO4 BOP1 SF3B3 SRPK2 NPM1 SMN1 MRPS15 ALYREF DDX5 SRPK1 NUDT21 XRN2 CPSF6 EIF4G1 HSPA9 THRAP3 DDX31 PYM1 RPL4 G3BP2 DDX1 POLDIP3 PPAN SRSF1 PARP1 BCLAF1 DDX27 FXR1 GRB2 RRP1 IK EEF1D RFC1 NSUN2 SNRNP40 ILF2 PABPC4 KRI1 SRSF5 NOP16 RPL5 RBM10 MOV10 SNW1 NKRF HNRNPK HNRNPM PABPN1 SPTBN1 RPS25 SMARCA4 NAT10 FTSJ3 TOP1 TCOF1 RPS9 CHTOP SMU1 TSR1 RPL7A YTHDF2 MAGED2 ATXN2L RRP12 HSPA8 RPL11 PSPC1 TBL3 ADAR EBNA1BP2 PTBP1 U2AF2 PDCD11 DHX36 DDX18 RSL1D1 RPF2 SART3 NONO
Column: elife-98152-supp9.xlsx-Summary-SERBP1_interactors_appearing_in_at_least_one_membraneless_organelle_not_tau; elife-98152-supp9.xlsx-MO_IDPs-Unnamed_25; elife-98152-supp9.xlsx-MO_G4_binders-Unnamed_24; elife-98152-supp9.xlsx-MO_PAR_PARy-Unnamed_25

Genes (333): SRSF3 DHX37 RPL27 RPS9 RBM39 EIF3E CPNE3 EEF1B2 FTSJ3 DDX5 SRSF2 LUC7L2 SMU1 RPL18 SAP18 THOC2 LOC102724594 RPS4X NPM1 HNRNPC RPS3 HNRNPA0 RFC1 PSMC4 ELAVL1 RAE1 RPS11 LARP4 SMC2 SRPK2 PPAN EEF1G PNN PLRG1 RPL11 YWHAZ GTF3C3 BCLAF1 FXR1 ADAR CSDE1 NKRF RAN SF3B3 PABPC1 ACTB PRPF6 BYSL MRPS31 SRRM2 NOP58 RPL7A RPS20 NSUN2 RRP1B EIF4G1 MYBBP1A RPS23 DDX3X EFTUD2 TOP1 RBM10 RPS3A SMARCA4 RCC2 FBL RPL28 WDR18 SRSF1 RPS8 ILF2 RPS6 RPL23 MRPS9 BOP1 TUBB4B PSMD2 RPL27A FARSB STRAP SSBP1 GTF3C1 SNRNP40 COPS4 SART3 DDX50 SART1 NONO POLR1C MTDH HNRNPM RPL3 U2AF2 SF3A1 HNRNPA2B1 POLR2E EIF4A3 RPLP0 TCP1 SNRPD2 ASCC3 MRPS15 TRIM28 RPL6 IGF2BP1 NOP56 DDX31 SRSF4 PRPF31 EIF4A1 DDX54 CTCF C1QBP G3BP2 CDC5L RBM28 HSPA1A RPL15 SCAF11 NOLC1 DHX9 RPL18A DDX27 XRCC6 DDX6 GRWD1 EIF3A POP1 RPL4 CCT3 RPS13 DKC1 HNRNPD HNRNPA1 RPS18 DDX1 PDCD11 RPL12 RPS19 DCTN2 KRI1 IGF2BP3 RPS10 RPL35 IK SRSF9 SET PSPC1 RPL32 ACTG1 RPL7 FASN SFPQ TSR1 UBA1 PHF6 PRKDC SRP14 DDX24 TUBA1B RPLP2 FMR1 TRA2A DDX23 MAGED2 EIF2S3 EEF1D RPL31 H1-10 YWHAQ CCT4 HSPA5 RPF2 SF3B1 SYNCRIP PPP2R2A CCT7 DHX15 ATXN2L PRPF3 RPS24 HP1BP3 MRPS27 HNRNPA3 RPS25 RPL14 PABPN1 CKAP5 RRP1 KRR1 EIF3L PRPF4 RPL29 DDX17 SRSF6 SNW1 HNRNPU DEK PSMD3 SNRPA RPS27A PARP1 DDX21 NUCLEOLIN GNL3 SRSF5 LUC7L3 LARP1 PWP1 CDK4 TCOF1 EIF2S1 RBM14 SMARCA5 NOC2L MTREX YWHAG SMC4 LYAR PELP1 GIGYF2 GTPBP4 YTHDF2 NOP2 RPL10A ZNF207 RPL24 RBM4 HNRNPR NUFIP2 RPL22 SDHA EBNA1BP2 RARS1 FLNA MAP4 CAPRIN1 RPL26 PRPF19 SNRPA1 CCT2 NAT10 RPL13 RRP12 TUFM RPL5 ZC3H18 RPL34 SSRP1 RBMX HSPH1 PTBP1 UPF1 EIF3B YBX1 MDN1 ACIN1 CCT6A XRN2 RSL1D1 HNRNPK CAPZA1 RPS14 SRRM1 DHX36 ALYREF MRTO4 PYM1 RPL17 SPTAN1 PRPF8 HSPA9 RPL23A RPL21 GRB2 CCT8 RRS1 XRCC5 RPS16 PRRC2C YWHAE PNO1 G3BP1 RPL30 RUVBL1 EIF2S2 MACROH2A1 SF3B2 RPS7 YWHAB SNRNP70 SRSF7 HSPA8 VCP MYH9 NOM1 NUDT21 CPSF6 ILF3 SF3A3 RPL36 POLDIP3 SRPK1 RPL13A CHTOP PPP2R1A YWHAH HSPD1 NOP16 GNL2 SMN1 PES1 THRAP3 EXOSC1 POLR1A RPL19 RPS2 MOV10 TBL3 RPS5 RPL35A DDB1 EEF2 DDX47 SPTBN1 YTHDF3 UPF3B WDR36 PABPC4 SSB DDX18 RPL8 BCAS2
Column: elife-98152-supp9.xlsx-Summary-SERBP1_interactors_appearing_in_at_least_one_membraneless_organelle_tau; elife-98152-supp9.xlsx-MO_IDPs-Unnamed_27; elife-98152-supp9.xlsx-MO_G4_binders-Unnamed_26; elife-98152-supp9.xlsx-MO_PAR_PARy-Unnamed_27

Genes (325): NME2 PLS3 ELP1 KCTD12 IMPDH2 RTRAF HNRNPUL2 ZC3H11A FARSB CCT7 TNPO1 IRS4 PGAM5 SYNCRIP SLC25A11 SNRPN RPS18 HNRNPH3 GTPBP1 RPL14 RPS8 USP7 TRIM28 DDB1 CAND1 CPSF7 HNRNPA3 RPL24 SLC25A13 RPL34 H2BC11 DRG1 IMMT RBMX EEF2 YBX3 RPL28 HNRNPA1 TJP1 GTF3C5 MCM5 NCBP1 LRRC59 GEMIN5 PHB2 UQCRC2 SMC1A H1-2 HNRNPUL1 DCTN2 RPL29 ANKRD17 AHCY SLC16A1 EIF3F EEF1B2 MAPK3 TUBB4B TMPO RPL10A EIF2S2 SND1 CCT8 HSD17B10 CCT2 EIF3M MAT2A DYNC1H1 TAOK1 PNPT1 MRPS18B GTF3C4 EIF3I SLIT2 H2BC12 EIF3C SUPT5H EIF4A1 RPLP2 GTF2F1 MRPS5 TCP1 MAPK1 SNRNP200 YTHDC2 KPNA2 VDAC1 PRMT5 RBBP4 RBBP7 ZFR YWHAQ MRPL11 EIF3D USP10 SSB RANBP2 RFC2 RTCB MRPS22 MCAT POLR3A CEP170 EIF3H PYCR1 DARS1 TRAP1 MRPS2 DHX30 LBR RPS20 RPL9 PSMC4 HNRNPAB U2SURP YWHAE RPN1 PAICS EIF2S3 SLC25A6 SMC3 PRDX4 ZNF768 HADHA HNRNPD TUFM HSPA4 PRRC2A CAPZA1 HNRNPL HTATSF1 MRPS7 RPL6 BUB3 YWHAB RPL22 PDIA6 STRAP COPB2 HSPD1 EIF3E RALY NME1 NAP1L1 SNRPD2 GRSF1 RRBP1 KTN1 RPS24 RPL17 TUBA1B HNRNPC PSIP1 DHX29 FXR2 RPS21 SSBP1 ANAPC7 NEMF RPS4X HNRNPF RPS27 YWHAH HNRNPR LRPPRC FIP1L1 SNRPA CSNK2A2 EIF4B ACTG1 ABCF2 PDS5B LARP7 USP9X RPS15A HSPH1 NUMA1 ACTN4 RPL18A EPRS1 MRPS28 DHX57 RPS12 SLC25A5 DAP3 YWHAZ RPL15 ZC3HAV1 MFAP1 RIOK1 WDR77 PHGDH RACK1 RPL27A HSPA5 COPB1 HNRNPA0 YWHAG RPS5 PRDX3 MRPS23 DDX41 ME2 CCT4 CSE1L KARS1 CSNK1E CKMT1A CCT6A CKAP4 SLC25A22 SNRPF HNRNPDL PRPS1 H1-4 HACD3 KHDRBS1 PRMT1 SEC63 HUWE1 MCM3 ATP2A2 POLR2B CLTC USP39 LTV1 MATR3 CMSS1 TRA2B ANAPC1 PSMD2 CCT3 RPS26 RANGAP1 SDC2 PSMC6 UBA52 RPL8 MRPL15 H1-3 SUPT16H CAD PPP2R1A FARSA HDGFL2 PTCD3 NACA MCCC2 RPL10 C8orf33 HNRNPH1 PURA ZNF326 EEF1G RUVBL1 POLR2A MYH9 RBM26 EIF3G EIF2A GLUD1 MRM3 CLNS1A MAP4 RPS23 PCBP2 RPL21 MSH6 IQGAP1 SRP14 RPL32 ACTB VDAC2 TSLIG3A RPS15 PPM1G CSNK2A1 GTF2I ERH ABCF1 RPL35A HSPA4L RFC4 DHX8 RPS28 MRPS35 SET CPSF1 RPS16 RRP15 ATAD3A RPLP0 CHD4 SPTAN1 ACTN1 COPA HAT1 UBA1 PSMD3 RPS2 FASN ACLY RPL31 PPP2R2A CAPZB H1-0 MRPS26 LUC7L SSR1 H4C1 EIF5B SRRT MTHFD2 COPS2 RPL36A RPL30 ALDH3A2 PUF60 WBP11 ARCN1 CTPS1 IPO7 RPSA AMOT TBL2
Column: elife-98152-supp9.xlsx-Summary-SERBP1_interactors_NOT_in_membraneless_organelles_not_tau; elife-98152-supp9.xlsx-MO_IDPs-Unnamed_28; elife-98152-supp9.xlsx-MO_G4_binders-Unnamed_27; elife-98152-supp9.xlsx-MO_PAR_PARy-Unnamed_28

Genes (424): POLDIP3 DYNC1H1 HNRNPDL BCLAF1 GTF3C5 SF3B2 G3BP2 TSLIG3A DHX29 HSPA1A IGF2BP3 H2BC12 RTRAF SF3A1 IPO7 SLC25A22 NME2 LUC7L SDHA U2SURP MRPS18B RPS15A C8orf33 MACROH2A1 UQCRC2 HNRNPAB MAGED2 C1QBP NAP1L1 EIF4B MRPS35 GRB2 HNRNPUL1 PPM1G DDX31 CAD SLC16A1 POLR2A PSMC6 U2AF2 CMSS1 NUMA1 PRDX3 PNN DKC1 FLNA MAPK3 KARS1 CKAP5 SMC3 TRA2B LUC7L2 USP7 WDR77 ABCF2 ZFR ZC3H18 MTDH DDX27 HAT1 SMC4 CEP170 SDC2 KHDRBS1 MRPS5 SND1 POLR3A RBM4 NACA DDX21 TNPO1 POLR2E ANKRD17 DHX30 NOP56 EIF3D IMPDH2 DHX57 H1-0 H2BC11 SNRPF HNRNPL NEMF BOP1 PWP1 TRA2A PDS5B RPS28 SMC1A LUC7L3 SLC25A13 TSR1 PHF6 USP10 SNRNP40 BUB3 TBL2 LOC102724594 GTF2F1 CAND1 HP1BP3 PCBP2 PRMT5 PNO1 RPS21 CTCF COPB1 PDIA6 YTHDF3 H1-2 IQGAP1 LBR HDGFL2 PPAN GRWD1 SMARCA4 ATP2A2 SNRPN KPNA2 PNPT1 MAT2A PTCD3 SRSF6 EIF3C LARP1 FTSJ3 MRPS27 PAICS SPTBN1 PABPN1 ACIN1 HNRNPH1 SMC2 DHX36 PELP1 RRP1 RPS27 AHCY DHX8 PRRC2A PSPC1 HUWE1 COPA CHTOP CAPZB MDN1 LYAR RFC4 MAPK1 ABCF1 NOC2L SF3A3 TAOK1 YTHDF2 SRSF7 NAT10 RFC2 NSUN2 BYSL RPSA WDR36 MSH6 ACTN4 ZC3H11A EIF3F SMARCA5 COPB2 UBA52 TCOF1 RPL10 ILF2 MTHFD2 NCBP1 VDAC2 PES1 RPL9 GTPBP4 ELP1 CPSF6 NUDT21 POLR1C MRM3 SNRNP70 EIF3I ARCN1 SRPK1 MCCC2 RPL36A SLC25A11 SRRT PLRG1 ZNF207 RRP12 CLNS1A PDCD11 DDX41 MRPS28 GLUD1 H1-10 DDX50 EIF3G GTPBP1 DDX47 DHX37 GEMIN5 TRAP1 DRG1 WBP11 SRPK2 SRRM2 FBL RRBP1 H4C1 RBM10 DAP3 MRPS15 LARP4 IK NOLC1 EIF3H PRPF19 SART3 H1-4 RALY USP9X VDAC1 LARP7 KRR1 HADHA EBNA1BP2 SMN1 EIF3A SRSF5 RPN1 FIP1L1 POP1 ME2 GIGYF2 ACTN1 SRSF4 PHB2 RRS1 PUF60 DDX6 RACK1 TMPO SF3B3 PRPF31 PRPF3 FXR2 EIF3M USP39 GRSF1 EIF5B EEF1D CSNK1E UPF3B FMR1 EXOSC1 LRRC59 ALYREF GNL3 TOP1 EIF4A3 PRPF4 RPS26 RTCB KTN1 SSR1 MRPS23 NOM1 MRPL11 MRTO4 ZNF326 RAE1 SAP18 ZC3HAV1 RSL1D1 RBM39 TBL3 CTPS1 SLIT2 CPSF1 RPF2 MCAT SNRNP200 DDX23 XRN2 SRRM1 THRAP3 ALDH3A2 SMU1 CSDE1 MCM5 MRPS2 MRPS9 ANAPC1 PRPS1 YBX3 ACLY SART1 ERH CKAP4 RPS12 RBM28 SLC25A6 POLR1A FXR1 DDX24 ZNF768 PYCR1 RBM14 PHGDH RRP1B ANAPC7 GNL2 SUPT16H MTREX MRPS22 NME1 IGF2BP1 EIF3L PRKDC MYBBP1A MRPS26 HSPA4 SRSF9 EFTUD2 MFAP1 GTF2I RBBP4 RIOK1 RANBP2 PRMT1 CKMT1A SLC25A5 EIF2A CDK4 CPNE3 PURA DHX15 MOV10 MATR3 RFC1 VCP COPS2 NOP58 RANGAP1 RPL18 NOP2 WDR18 KRI1 GTF3C4 GTF3C3 AMOT NOP16 SSRP1 RARS1 MRPS7 CLTC PRPF8 HNRNPH3 MRPL15 CSE1L LTV1 ASCC3 SEC63 CHD4 CDC5L EIF3B HSPA4L DDX18 MCM3 HSD17B10 THOC2 RRP15 IMMT PLS3 RBM26 SF3B1 DEK LRPPRC HACD3 DDX54 PSIP1 H1-3 RBBP7 POLR2B EPRS1 PRDX4 PRPF6 ELAVL1 TJP1 IRS4 KCTD12 SCAF11 PGAM5 CSNK2A1 CSNK2A2 YTHDC2 SNW1 SRSF1 RCC2 SNRPA1 ADAR NUFIP2 BCAS2 PRRC2C MRPS31 RPS15 FARSA NKRF CPSF7 DARS1 PYM1 HNRNPUL2 HTATSF1 GTF3C1 ATAD3A SUPT5H SRSF2 UPF1 ATXN2L HNRNPF
Column: elife-98152-supp9.xlsx-Summary-SERBP1_interactors_NOT_in_tau_aggregates; elife-98152-supp9.xlsx-MO_IDPs-Unnamed_29; elife-98152-supp9.xlsx-MO_G4_binders-Unnamed_28; elife-98152-supp9.xlsx-MO_PAR_PARy-Unnamed_29

Genes (237): ALDH3A2 ARCN1 PRDX4 H1-2 RIOK1 ZC3H11A MAT2A EIF5B SDC2 HDGFL2 KTN1 NEMF MATR3 CLNS1A EIF3I PDS5B CKAP4 MRPL11 GTF3C5 RBBP7 LRRC59 PGAM5 HACD3 IMPDH2 TSLIG3A COPB2 TAOK1 NAP1L1 PRMT1 HSPA4L PTCD3 DHX29 GTF3C4 GTF2I HSPA4 TMPO MCCC2 IRS4 DHX30 RPS28 HNRNPAB EIF3C DAP3 RRBP1 ERH PDIA6 MRPS35 CPSF1 HNRNPDL SLC25A6 TRAP1 ANAPC7 RPL10 PNPT1 PHB2 USP9X PYCR1 DRG1 IQGAP1 YBX3 H1-4 CMSS1 LTV1 NACA DARS1 COPA ACTN1 GLUD1 LUC7L ABCF1 CSNK2A2 MCM5 SLC25A5 RFC2 RALY C8orf33 RTRAF MAPK1 MRPS18B RPN1 PLS3 HAT1 EPRS1 ACLY EIF3D PAICS PRRC2A SLC16A1 VDAC1 RPL9 EIF2A RBM26 MCM3 ANAPC1 ACTN4 ATAD3A SND1 YTHDC2 TBL2 SMC3 RPS15A MRM3 MRPS2 PRMT5 POLR3A MSH6 FIP1L1 PHGDH RPS21 ZFR HNRNPF VDAC2 EIF3H SLC25A13 NUMA1 RACK1 MFAP1 ANKRD17 EIF3G PSIP1 CKMT1A USP7 KCTD12 RPL36A ZNF768 PCBP2 MRPS28 LARP7 CHD4 LRPPRC H1-0 PUF60 SLC25A11 POLR2A GRSF1 COPS2 HNRNPUL2 NCBP1 HNRNPH3 CEP170 SNRNP200 RRP15 MRPS22 SRRT ELP1 CAD SEC63 HSD17B10 MAPK3 H4C1 KHDRBS1 UBA52 GTPBP1 GEMIN5 MTHFD2 ABCF2 BUB3 HNRNPL ZNF326 SUPT5H H2BC12 U2SURP DDX41 SUPT16H RANGAP1 TRA2B CAND1 FXR2 MRPS5 RFC4 WDR77 NME1 DYNC1H1 RTCB COPB1 PURA SNRPF MRPS7 RPS27 MRPL15 H1-3 ATP2A2 HADHA AHCY RBBP4 RPS26 IMMT IPO7 PPM1G GTF2F1 NME2 ME2 MRPS26 RPS12 DHX57 HNRNPUL1 KPNA2 PSMC6 RPS15 SLC25A22 FARSA HTATSF1 UQCRC2 SLIT2 TNPO1 ZC3HAV1 EIF3F SSR1 TJP1 CAPZB KARS1 PRPS1 CTPS1 SNRPN H2BC11 RANBP2 CPSF7 USP10 PRDX3 CSE1L DHX8 SMC1A LBR AMOT RPSA EIF3M MCAT CSNK2A1 MRPS23 HUWE1 HNRNPH1 EIF4B POLR2B CLTC WBP11 USP39 CSNK1E
Column: elife-98152-supp9.xlsx-Summary-SERBP1_interactors_NOT_in_any_membraneless_organelles; elife-98152-supp9.xlsx-MO_IDPs-Unnamed_30; elife-98152-supp9.xlsx-MO_G4_binders-Unnamed_29; elife-98152-supp9.xlsx-MO_PAR_PARy-Unnamed_30

Paper: PMC11820137 (part 9 of 9)
